Paper: PMC9331201
Source: Rummagene, which extracts columns of genes from supplementary tables. Genes are given as human symbols even where the study used another organism, and not in the table's order.

Column: KVIR_A_2096247_SM9225.xlsx-Sheet1-Unnamed_2
Caption: Supplemental Material  Click here for additional data file
Genes (76): AADAC ABCA1 ABCC3 ALDH1A3 ANGPTL4 ANKIB1 CCDC80 CCN1 CCN2 CFAP36 CMPK2 CMTR1 COL1A2 COL3A1 CPT1A CSRP1 CSRP2 DCX DENR DERL1 DHCR24 DHRS7 EDA2R EIF2AK2 FAM107B FAM185A FILIP1 FILIP1L GFPT2 GLUD1 HELZ2 IFIH1 IFIT5 IRF7 ITM2A KCNMA1 LAMC1 LTBP1 MMP2 MX1 NT5C3B P2RX4 P4HA2 PARP12 PHF11 PLIN3 PML POSTN PSMA2 REEP5 RFTN1 RIOK3 S100A10 SASH1 SDF4 SERPINB6 SLC1A6 SLC2A3 SLC44A1 SLC7A5 SMG7 SRGAP2 ST3GAL6 STAT2 SYNGR2 TFRC TGFBI TIFA TIMP3 TMEM59 TRAF2 TRIM25 USP18 VNN1 ZFYVE26 ZNFX1
